Paper: PMC10818250
Gene lists read by software from the paper's tables and supplementary files (Rummagene). Names were converted to human gene symbols, whatever the organism studied; row order is not kept.

Column: mmc1.docx-0-N
Genes (10): CCL2, IFNA1, IL10, IL13, IL17A, IL1B, IL4, IL6, IL7, PDSS1
